Paper: PMC12830896 (part 5 of 6)
Gene lists read by software from the paper's tables and supplementary files (Rummagene). Names were converted to human gene symbols, whatever the organism studied; row order is not kept.

Column: 41467_2025_67635_MOESM8_ESM.xlsx-Figure6D_right_Annotation-MyList
Genes (1565): DDB1 ATP6V1G1 RPS3A TMEM201 TMEM25 MKRN1 PMVK RPL39 RPLP1 RBM8A PLEKHO1 SNCG HMGN3 MRPL42 KATNB1 WFDC2 HEXIM1 INPP5E MMRN2 GPC2 SLC39A6 SAT2 PUF60 MRPL58 PRSS22 PEG10 ATG4C CFL1 GMFB SYT5 HYAL1 SPOCK2 PYM1 LASP1 ARHGAP1 ASB8 TERF2IP RPL24 PPP1R1A PSMA2 DAP APAF1 FAM204A B3GALNT1 IAH1 CCDC28B PPIP5K2 TMEM59L PRPF4 TP53I3 LMO2 UBL5 LMO1 H1-4 ATPAF2 MLLT11 WDR48 ELOVL4 SAXO6 C1GALT1 TRAPPC2L CYB5R3 GLYATL2 SOD1 CDC42EP4 ARFIP2 HMGA1 AP3M2 TAGLN3 LZTFL1 ZNF772 COA4 DCK RPS4X TALDO1 TMEM147 GOPC MYL12B RPL23A DBN1 SEMA3C NUTF2 NDUFB2 RNPEPL1 PJA2 XIAP TBCC MAPK8IP1 CEP15 TMEM37 GRK4 IDH2 NDUFA12 VAMP5 LAPTM4A RNF11 RAB6B VAMP2 MECOM POLR1H GLA SLC6A16 NELFCD PA2G4 ACADS LRRC58 C16orf54 TUBA1A ZNF664 PAK6 APC2 SLC50A1 UBE2L6 DPP7 SCG3 DCHS1 DUSP5 CHEK1 SAAL1 RSL24D1 DDX5 PPP2R5C MSC POFUT4 RBBP4 NDUFB5 ELK4 TOR2A H2AC25 PRDX2 ONECUT2 SFT2D1 NHP2 IFI6 EMC10 RTCB DNAJA2 ZNF391 BSCL2 TACR1 TMEM74B ATP6V1F SOX11 SLC60A2 CISD2 RPS6KA4 SERPINB6 DCTD CNGA3 SCO2 RPL26 TKT SNW1 RPLP2 TPRG1L PRDX3 BACC1 PDXP RPS29 HYLS1 PKM REEP1 ZNF449 COPS8 HSP90AB1 ZBED11 FAM120AOS RGS4 ARC MGST3 HOOK1 SALL2 CDK5R1 NTHL1 RAB8A CCT5 SEZ6L2 RPS13 MTCH2 STX12 ENTPD4 CDK5 RABAC1 STAMBP ATF4 RPS17 CGREF1 TIMM8B IKBKE RAB5C PIN1 HSPA8 PTRH1 COA5 SEPHS1 NSMCE3 RPL30 REXO1 QPRT RAB4A EIF3D MCAT RTRAF RPS25 RPS11 MKNK2 EIF3J TSPYL4 SMAP2 GTF2H3 PPP1R35 RTL8C C14orf39 VKORC1 TOR3A RPS15 BEX1 LRRTM3 NEDD8 RAB25 GPX3 KLF13 TMEM165 FGF19 CAPZA1 NAP1L5 LMAN2 B3GALT6 CPNE1 UQCRC1 PRDX4 ALDH5A1 JUN AGL LY6E NDUFA8 ATP5F1D TEX22 DMKN EGR4 RPP25 METTL27 CKAP4 PMM1 TRMT61B RPL13A ALDH18A1 TMCC3 GTF3A ARL6IP5 GLUL CDS1 DENND4B UBA52 DUSP3 STX6 RUVBL2 SBF1 FKBP1A STAMBPL1 ADRA2A KLHL26 WASF1 CASD1 FABP7 STMN4 EFNB3 KIF9 SF3B4 SRP9 BRK1 TSG101 KCTD14 VPS35 SNX15 INA RPS3 MDH2 ISCA1 CDC42 PGRMC1 BRIX1 GNG10 ZC3HC1 ZNF345 MGAT4B THAP11 HOPX MRPS18C ZNF154 COX11 SNX17 EFCAB7 NDUFS5 NOC4L APLP1 RPP21 SSTR2 KRT10 MYL6 RPS27 ATP5MC1 EBPL ILK DNAJC10 VIRMA CLU HMGN1 HOMEZ RHOT2 BTG2 DYNLL2 PCTP ATP5MC3 EIF1B DBI NOP53 CD74 ZFAND5 TMEM132A COX14 RHPN1 ZDHHC4 PDIK1L IPO13 UPF3B TIPRL DPYSL5 APOE VWA5A CRISPLD2 FGFR1OP2 CLDN4 PGAP4 MTA1 CTXN1 H4C3 REPIN1 GBA2 EEF2K C19orf53 TOR1A KMT5C UFC1 UROS CD81 CXADR ITGB1BP1 TNFAIP1 H3-3A ABAT POLR1D CHCHD10 RMP64 MATCAP2 NAT14 TMEM126A MT-ND1 ENDOG MANF BCL7B FZD3 EGLN3 PIK3R2 SNRPF HNRNPLL RPS5 MAP1LC3B KIAA0930 UBE2T ZNF438 ADH5 PRRC1 C17orf75 TPM3 CREBZF POLR2B ZNF76 IDH3B CSNK2B AK3 FHIP2A DYNLRB1 CRYZL1 HINT1 TAGLN2 DNAAF4 SMARCC2 CTDNEP1 TCN2 ELAVL4 STIM2 ACTR1B SLC25A53 ERAL1 MXRA7 CALM1 BASP1 RND3 ST13 C11orf71 SLC17A8 MT-ND3 COPS3 MRPS34 BCKDK HNRNPUL1 SMARCB1 SSBP1 DNAAF2 SHC1 TMEM176B METTL9 RPL3 FTL ALDH3A2 ZBTB1 CD63 FTH1 PNMA1 DRAM2 SNRPD3 ACVR1C CACYBP CEBPG RSPH9 TOMM34 ATP6V0B TIMM22 PPCS MRPS26 SEPHS2 KDM5C AK1 UBXN2A PYURF MED20 CLN8 SAR1B CDC16 ZDHHC3 ZNF738 MRPL33 RHOB SEPTIN6 CCDC127 TMED4 PSAP SHISA5 INS LSM2 RASSF5 EID1 TPGS1 ARMCX1 ROGDI TMED9 MRPS7 DLX5 IFT43 C4orf33 RAB29 GHITM PSMA7 RPS14 POLR2C UBA5 PRDX1 KCNH2 KRTCAP2 DPH5 CWC15 CPNE9 MRPL22 RPS21 GPX4 ECSIT PCDHB16 AP1M1 SCAND1 MRPL20 PTGES3 RTN4RL2 SDHD SLC25A22 INPP5F CNIH2 GET3 SELENOH SDHAF2 FYRD1 COX7A2 GOLT1B MEX3A XRN2 RPS20 ALKBH7 KLRG1 MEST WDR13 AP4M1 DYNLT1 MAGED1 AGPAT1 LSM7 GAPDH THAP7 MED28 NDUFA5 NHERF1 PEBP1 KLHL25 SEMA4G UQCRB MXD4 RBP1 TAMALIN DDX24 YWHAB SNPH NEFM TIMM17B RACK1 MRPS33 PSMB5 CBR1 OCIAD1 ALKBH5 GLDN PCBP1 KCNH1 CCNG2 BTF3 NDUFA13 GUK1 COX16 ARHGDIA GLYCTK NUDT4 NXPH1 LRFN3 UBC DNAJB9 ZBTB45 ECHS1 ZNF205 MIMS2 RNASEK NOA1 RPL13 KLHL23 RPL7 ARMCX2 CCDC192 C6orf47 GTPBP6 PBDC1 RPL18A TMEM167A SLC25A6 SLU7 NOL3 UQCRQ ISG20 MORF4L2 BLOC1S2 ISG15 ZNF660 TMEM50A VTI1B BCL9 TMEM230 BBS7 PSMD10 MAFG GOLGA2 PABPN1 LRP10 WARS1 JRKL TUBB2B TMEM14C DRAP1 RPS27A PHF23 SPCS2 ACTR6 MARCKS GCC1 RPL29 SDE2 WDR74 FANCF RND2 C11orf58 SSR4 RPL19 TMSB15B NADK AMDHD2 ZNF428 BUD31 MDK TRIR THEM6 POLK ZC4H2 PLEKHA2 NAGK GNG3 CREBL2 ZNF324 BOD1 CDC42SE1 SPCS1 CCDC107 PRKCG RER1 CD59 GCA LIN7B PGM2L1 GAP43 PDCL3 ACTB HCFC1R1 AADAT B3GALT1 IGF2 PPIE ATP5PF MFSD12 KDM6B FJX1 SV2A MON1B MAFB SFT2D2 SRSF3 TMED2 STMP1 AURKAIP1 FSCN1 RPLP0 CYFIP1 NSMCE1 HINT2 ZNF737 OCIAD2 FAM3C H2AZ1 HNRNPU NDUFA11 DNAJC7 HMGB1 BORCS6 MRPL27 TRIM61 RPL5 MAPK8IP2 CXXC5 ATP5MC2 ANAPC16 CDK16 CCNL2 PNMA2 PPP4C RPSA MAFF NKX6-1 C15orf61 PSENEN ZNF629 MALL BCAP31 ALDH9A1 TMEM223 GCHFR MRPL44 MRFAP1 BTBD17 ACTG1 TMSB10 PSMB1 STK11 YIPF4 MRPL46 PHAX PTPRN PPP1R14B TBC1D24 RPS7 FAM171B NME4 HTATSF1 THOC7 GLTP TCEAL9 KBTBD2 MIF RBM4 UBQLN1 TTC5 NTS FAM114A1 PRR13 PPP1R1C RAB34 MDP1 KIF5A PDCD6 ZSCAN30 CALB2 CLTA EMC8 USF2 CIAO2B ABT1 CDK5R2 ABHD13 CCT8 CDK2AP1 DBP ADGRB2 RPS8 CSDE1 TMEM33 SYN1 ATP5PB PGAM1 SH3BGRL C19orf44 IARS1 FOXO3B PSMD2 RBM23 PRDX5 ANAPC15 RELL2 ARL8A MYL9 MROH8 GNA11 SLC41A2 HMGN5 EEF1A1 PDIA4 EPN1 FBXO7 FBXL3 EEF1E1 SRSF2 UBE2I VCP SOCS7 NPC2 LANCL1 NACA DHX40 QDPR PPP2CA PPP1CC TMF1 MRPL32 ARL3 TMEM101 ZNF569 RBM19 PNPLA4 KLHDC9 DUSP8 NQO2 SPINT1 HIGD2A EIF3K ZBTB4 TUBB3 SCOC GNB2 ERH MRPL21 RRAGA HCN3 MTA2 CHMP4B NR2F6 BAIAP2 TPI1 P4HTM FAM8A1 TTR PFDN5 FRRS1L SRI LSM12 SELENOW DPF2 CALR TMEM170A AKIRIN2 COX20 ARMCX6 PSMB6 FMC1 EPS8L2 SHMT2 RPS28 PIH1D1 SNAPC5 MMP15 RTN4 TCEAL4 RPS18 TAX1BP3 MRPL14 AUP1 TIMM17A SF3B5 NME2 ARF5 TMEM190 MAZ FDX2 MRPL3 ATMIN DCPH1 GMPR MRFAP1L1 FBXW9 ZNF518B BLOC1S1 RCOR2 EIF5 GADD45G INSM1 DPYSL3 RNH1 STARD3NL CCNG1 LAMA1 TPT1 NPR2 OBSL1 APMAP CLTB EXOSC4 ARMCX3 NDUFAF3 PIGH H2AZ2 MRPL50 TERF1 CCDC71L RPL37 SLC25A5 POLR2L KCTD1 NEIL2 ADGRG1 RNF113A TOMM6 HSBP1 THUMPD1 MZT2A APOC1 C19orf47 ATP5F1A PPP1CA ZCCHC10 RWDD1 H1-0 CCDC124 MPP7 NR2F2 B4GALNT4 PURB ZNF358 POLR3GL MRPS30 EBF1 RAP1B MARCKSL1 PCBP4 ENY2 CYB561D2 GABARAPL2 ZNHIT3 ANKRD50 TLE5 OST4 ABRACL HNRNPA0 C19orf12 NOVA2 MYL6B MOCS3 NTNG2 NYNRIN CEP78 SIM1 SAP18 CCND2 NDUFV3 ZNF580 RTL8A ABHD16A STAT1 ACP2 GABARAP TMEM115 PARP1 LFNG CYCS ATRAID COX5B DBNL LEO1 TEP1 NDUFB7 ISYNA1 IRF2BPL EIF1 MALSU1 SUMO1 EI24 QPCT C12orf57 SF3B2 NUDT12 CAPNS1 TOMM5 F10 SMDT1 IER2 ATP5F1E LGMN RBX1 IFT20 PTMA SEPTIN2 KCNJ16 ARPC5 ILKAP ST3GAL2 NMT2 MLXIP IRS2 LPAR2 PHF10 ZNF281 CMPK1 RPL38 RTN2 EIF4G2 CHCHD2 DPEP1 ATP7A KAT14 PCSK1N TRIM8 PPP1R7 MORF4L1 SLC4A2 CCT3 TMEM255B EIF4A1 UCHL1 PTOV1 RPS27L NDUFC2 NPDC1 NOP10 OAZ1 SNRPG DLK1 AMBP DNAJC14 BTBD3 SNAPIN ZNF536 FUNDC1 EBF4 EPPK1 GAREM2 DCUN1D3 ATP5MJ METRN VHL EEF2 VTA1 NDUFB10 MED23 FOXA2 NGRN OS9 MT-CO2 TOMM20 SELENOT BEX2 HSD17B10 MYSM1 PLCXD2 CENPV YY1 FASTK IDS SCN9A RAMAC CLIC1 ZKSCAN4 CLEC11A MT-ATP6 MIEN1 ITM2C FAM32A CDC42EP2 NICOL1 UBE2Z TRMT112 PERP MAPT POLR2I GSTP1 IGFBP2 AP5M1 ELAVL3 NIPA2 SCCPDH SRD5A1 TMBIM6 CLPTM1L NDUFS7 HAUS6 LHFPL4 SMARCE1 COA3 CCBE1 PCDHA4 UBE2J2 SRP14 TTL MTRF1L CHKB CNIH4 RAMP2 PSMD3 POU2AF3 AK2 UQCRH SLC3A2 MGAT3 YPEL5 C1RL BBLN POLR2J AGPAT2 MPP2 PABPC4 GSTK1 GNG5 TXN2 EHBP1L1 SEPTIN11 FAM114A2 RPL22 TMEM127 ZNF322 RPL4 CTSD NECAB3 UBE2L3 H2AX NUCLEOLIN KHSRP CSTF2 STARD10 AEBP1 CD99 PAFAH1B3 SYT7 SKP1 POLR3A TMUB1 C22orf42 SRSF8 SLC39A1 DHRS7 RSRP1 CDC42SE2 TMEM160 RMI1 PFDN2 MRPL9 MT-ND4 AASDHPPT RDH10 NUDT11 CFC1 DCAF12 LYRM4 MAP1LC3A MPLKIP BRD3 CCDC106 DEF8 CCNI ZNF773 ZNF12 COX7C PRPS1 CORO2B AKIRIN1 ZBED8L CBX4 ATP6V0E2 RPS2 SLC25A23 UPF3A FAM241B CD83 DUS1L CAMK2N1 GNAS NDUFV2 DICER1 TLNRD1 ZBTB14 RPL28 CCT2 NDUFB1 CSNK1E NTPCR RNF40 DNAJB11 ATP5MF PKIA UBTD1 TNNT1 LAGE3 RPS15A STARD7 USP30 RPL12 SWT1 CBX6 CALM2 TZMP1 S100A10 COXFA4L3 CYB5A RPL35A EIF6 USP1 CEMIP2 SERP2 TOB2 CADM3 SUPT4H1 DUSP1 SETD1B RO60 CBX1 KIAA2012 SUMO2 PARK7 MT-CO3 RAB3D SCP2 HACD2 CDV3 ARPC1A ATP5F1B NDST3 AHCY ZNF226 ZCRB1 TCEAL8 TXNL4A RNF5 SERINC1 PSMB3 MED21 MTPN DYRK1B TLCD3B EEF1A2 ZNF395 APOC3 DNAJC12 STAT3 PPIB ZNF264 TMSB4X CRYBA2 MAP1B COX5A WDR46 WDR19 ATP5MG ARL4C METTL3 NMNAT2 DLL3 CD2BP2 CHGB DCAF16 LDLRAD4 ATP5MK YIF1A SMIM35 TSLIG3A RAB5IF RPS19BP1 TCEAL3 LY6H TMEM179B PFN1 RPL9 PPP2R5B TRIM56 RPAIN FBXO16 KPNA2 TMA7 PNRC1 PGPEP1 MSI2 SERPINB1 CST3 UFM1 CTSA TMEM59 RHOC CMTM6 HSPA13 SERINC3 CDK4 CNOT12 BEX3 C9orf78 ATP6V0C ALAS1 SH3GLB2 CUTA MT-CO1 POLR2F HDIP1 MLYCD RTL8B TES PTMS PLAAT3 VMA21 RPL11 FBXO32 ATG2A NIFK LRRC47 CERK GAST RNF166 H3-3B C1orf198 DHX57 CZIB TPM4 SEC61G ZNF134 DRICH1 NDUFAB1 ARF1 DEDD2 KBTBD6 NPTX2 BTG3 ZSCAN1 RPL36 HNRNPK TAF7 RPL36A FAM234A MFSD6 AASDH AMOT METTL14 TBCB RANBP1 ZNF626 TM2D3 WNT4 TPM2 NDFIP1 PLSCR3 KDELR1 MT1F PLPPR3 AKAP11 CLGN ATP5PO CKB SCG5 E2F3 FOXJ1 TMED7 POLR2K NPPC SRSF9 UCP2 ADISSP RPL23 SNRPN NAA38 RPL17 AMMECR1L COQ5 G3BP2 FASTKD1 SLC17A6 TRAPPC3 DHX36 CD24 EEF1B2 NCOA4 CAAP1 TCEAL7 ILF2 PIAS4 RPL15 NKAPD1 FKTN TOR1AIP2 ZNF713 G0S2 COPZ1 EIF3F CBX5 CELF5 RPS4Y1 RPS16 KLHL24 ATAD1 TCEA2 YIPF1 MRPL18 ECI2 NRBF2 FFAR2 RPL6 CPSF7 RPL10 MICOS10 NCBP2 TRO FAM194C BCL7C SCG2 FDPS ITPRID2 ZSCAN26 PDCD10 PAX6 SNX9 NSUN4 PHLDA1 RPL18 H1-10 KGD4 DAD1 TMEM98 COX7A2L PSMD6 CTBP1 SOX4 ZBTB39 ATP6AP1 SLC35E3 LZIC SERAC1 ACAA1 CLDN7 ZBTB38 R3HDM4 CDC40 SYT9 VEGFB ZNF865 PHPT1 TCEAL2 ZNF703 NCS1 RPS19 SNRNP35 DOCK10 TUBB NAXE TMEM242 IRF2BP2 ADGRF3 PRMT5 AIFM1 EDC3 SMIM10L2B SLC25A24 NDUFB11 NAPB CALY CERS2 UBA1 ECH1 ZBTB48 UNC5A GNG4 EMC6 PHB2 RPL41 FKBP3 NEFL ANAPC11 CDKN1C DARS1 ZNF639 RPS23 TCAF1 EIF4G1 YWHAH CD36 PANK3 RFC4 BOLA2 MRPL4 TMEM258 MT-ND2 VCPKMT SMIM15 ZNF74 ATOX1 ALG5 PRMT1 CAPZA2 RHOBTB1 RPL37A MRM2 GABARAPL1 STK25 EPHA4 CDC50A TMEM219 ROR1 ACAD8 GPRIN3 TRAM1L1 COX6B1 NREP ALG2 NDN PIGBOS1 STMN2 DCTN3 LPCAT1 FAAP20 COMMD5 PSMG2 PLXNC1 LAMTOR1 ARF4 FDX1 COX7B C2CD4B RAB33A ZNF557 PPDPF TSNAX REC8 RFC1 ASGR1 FEM1B VASH1 UBXN1 UNC119 RPN1 PSMB2 FXYD6 TMPRSS6 EEF1G POLI DNAJC8 ARG2 TRIM2 BSG ETFRF1 RNPC3 NAA60 TIA1 CHPF2 CEBPA DEMA1 RPS9 EIF1AX MPPED2 MACO1 PPP1R2 PNP MRPS5 SNRPC COLEC10 SEC11A FOXO4 ZFAND2B C5orf24 JUND HOMER1 CYB5R1 WDR83OS STMN1 UQCR10 AP2S1 RPS24 LSM5 EIF4A2 KIF3A ARL2BP CHD4 AP2M1 MAP9 SLC25A3 MPST COX4I1 RBM3 SERF2 UBE2M AAAS GLO1 GTF2I ARPIN SYT4 SGIP1 MLF2 C2orf69 PDZD11 PRPF8 RNF41 COX8A JPT1 BEX4 PGS1 TGFBR1 PPIA SOCS5 PTTG1IP TFAP2A NSFL1C UBB TRAPPC6A HSP90AA1 BUD13 CSRNP3 RPL27 TSPAN1 PCBD1 TYW5 COX6A1 RPL7A ZNF549 ZFP30 GTF2H4

Column: 41467_2025_67635_MOESM8_ESM.xlsx-Figure6D_right_Annotation-Gene_Symbol
Genes (1566): ENTPD4 TMEM74B NAXE CCDC124 TPI1 ZNF345 RPL9 LYRM4 RPL22 HMGN5 DCAF12 AURKAIP1 EIF1 DICER1 CLDN7 PEG10 ILKAP HSBP1 DHX36 EEF1E1 CACYBP LAPTM4A SAXO6 PDCL3 NME4 NDUFAB1 LSM5 TMPRSS6 SERINC1 GCA FAM234A G3BP2 CNGA3 EFNB3 CDC42SE1 EXOSC4 BRK1 GCC1 ABRACL SV2A YY1 OCIAD2 CTDNEP1 TRIM2 SNRPG NIPA2 KDM6B TAF7 LZIC RAMAC GRK4 PAFAH1B3 PPP1CA UQCRH PRDX5 ZSCAN30 ACAD8 FYRD1 TUBB PNP MARCKS TMEM59L ASB8 PPIE SALL2 SLC35E3 CALY TMEM176B SOX4 C2CD4B KHSRP OAZ1 TMUB1 PARP1 THOC7 FBXO16 ZNF264 DPP7 TMCC3 SMIM35 DMKN SNAPC5 PNMA1 ATP5PO APLP1 C5orf24 E2F3 MIEN1 ATP5PF GLUL RPL28 NOC4L ZNF536 DYNLRB1 PLXNC1 BRD3 ARL4C RAB3D RFC1 POLR2I UBA52 ISCA1 STMN2 MYL12B ZBTB1 MRPL3 SSBP1 NDUFB10 KBTBD2 RNH1 GNB2 NDUFC2 HTATSF1 ARL8A SLC60A2 HEXIM1 MRPS18C TM2D3 RPL4 ZNF737 CCDC192 UBXN1 DBI IARS1 PGPEP1 UROS RPL41 FZD3 CRYBA2 TES CSTF2 COPZ1 MPLKIP INSM1 CREBZF RPL38 RPS4Y1 TIMM17A NUDT4 STARD7 TMSB4X BRIX1 TMED7 XRN2 CFL1 CCT8 FOXO4 IFT20 SAP18 GAST ATP6AP1 SRSF9 MRPL20 ATP6V1G1 DAP CEP78 TCEAL8 CDC50A ZFAND5 MEX3A NAA60 XIAP TMEM258 ATP6V0B TMEM59 C1orf198 ATP5F1D CNOT12 KIAA2012 LSM2 LMO2 ATOX1 GAREM2 MGAT3 UBQLN1 CDC42 MT-ND3 BBS7 PPP2CA TSPAN1 SLC25A3 RGS4 PFDN2 COX14 ACVR1C RPS19BP1 GABARAP JPT1 TEX22 FMC1 GNG4 ATP5MC3 NOVA2 DYNLL2 H1-10 H2AX SNCG AP1M1 DCK GABARAPL1 TCEAL4 ZNF358 CST3 SWT1 RPL5 EMC10 R3HDM4 ATP5MC1 SFT2D1 TPRG1L RACK1 NPPC ZNF391 SEC11A ATPAF2 SLC50A1 ITPRID2 MRPL9 RPS9 NAA38 CLEC11A ALDH18A1 MGAT4B TMEM230 FRRS1L BTBD3 HYAL1 MYL9 ZDHHC3 ABHD16A HNRNPU NOP10 CHEK1 RNF166 MATCAP2 FTL SCG2 SRP9 RABAC1 SF3B4 TALDO1 ERH FABP7 TRAPPC6A DEDD2 CAPZA2 PRDX4 MLXIP KCTD1 CZIB TMEM179B SYT5 LIN7B GNAS SHISA5 RNF5 ROGDI RBM4 KPNA2 MDP1 DUSP8 CYB5A HAUS6 ADISSP DHRS7 LDLRAD4 HIGD2A UCHL1 CLPTM1L AADAT RO60 SHC1 ACTB IFI6 PBDC1 LMAN2 TNNT1 MT-ND2 BUD13 BAIAP2 FAM32A EEF1A2 QPRT RBBP4 TMED9 LMO1 NDUFA8 ARF1 MRPS26 AIFM1 ARG2 SNPH ZNF134 RPL24 STK25 C14orf39 YIPF4 MAZ C1RL CCDC71L ALKBH5 APOE WDR19 ARPIN MED21 TGFBR1 EEF2K AASDHPPT TXN2 DEF8 UBC HCFC1R1 MRPS7 RPL3 SBF1 MTRF1L SELENOH SELENOW ECHS1 TOR3A SNX15 DBN1 RPS11 LGMN KAT14 ADRA2A TSG101 UBTD1 RPS13 DNAJC7 TIMM8B RAB4A S100A10 ZNF395 PPIA MAFB TMED4 RPS6KA4 ARF4 SOX11 FAM204A CELF5 KATNB1 TAGLN3 SCOC PIK3R2 RSL24D1 H2AZ1 H4C3 B3GALNT1 RPS15 RAMP2 SH3BGRL CMTM6 RMI1 CTXN1 PDIK1L DUS1L PRKCG RDH10 SMDT1 PJA2 CALM1 PRDX1 EIF3F SOD1 DPH5 SYT7 COX16 COX6A1 SAT2 C19orf44 ELK4 TMEM37 RTL8B TOMM34 IAH1 ACAA1 PYM1 ADGRB2 PTMS SRSF2 BCL9 CAMK2N1 RSPH9 RPL30 NPDC1 PSENEN PSMD3 EBPL CDK16 PTMA TMEM219 CSNK1E RHOB FDX1 RPL10 MYSM1 HDIP1 HSPA13 CBX6 ZNF428 SLC25A6 ZBTB45 ANAPC15 NDUFA5 SLC39A6 TUBB2B NDUFB2 PMM1 FASTKD1 NSMCE1 RPS15A SNRNP35 POLR2F COX7A2 POLR3A MZT2A TCEA2 NKX6-1 RHOC IFT43 RTL8C CDK5 ARMCX1 RAB6B FUNDC1 RPS14 EI24 METTL27 MT1F CAAP1 FASTK RBP1 CADM3 CYB5R1 PRR13 PSMG2 WDR13 MT-CO1 ISG15 PPP4C RPS27A TUBB3 RAB5C IGFBP2 WDR46 TBCC BTG3 SETD1B RPS8 ACTG1 AMOT H1-0 TMA7 NME2 RAB29 CBR1 RTRAF C11orf71 RNF11 VTA1 REEP1 PCDHA4 ZNF703 MRPL32 IKBKE SERPINB1 TRIR MRPS33 RAB25 AMBP AAAS CBX4 BLOC1S1 UNC5A SIM1 OST4 FSCN1 NACA CALR DENND4B CTSA CDKN1C OBSL1 KDM5C CCDC106 MLYCD SPINT1 PAK6 LSM7 EIF3K PSMA7 PSMD6 PRPS1 CSRNP3 ZNF226 CDS1 RHOBTB1 FJX1 SRD5A1 FDX2 VKORC1 PUF60 SUPT4H1 MROH8 AK1 MRPL58 EIF1AX ALDH5A1 PDXP POU2AF3 ZNF626 PTPRN DYNLT1 MDK FAM114A2 PRSS22 THAP7 PSMB2 MICOS10 RAB8A RHOT2 FGFR1OP2 SOCS7 CSDE1 CREBL2 CDK4 CD36 TYW5 CERS2 NOP53 FAM114A1 IDH3B ATP5F1E C15orf61 SMARCC2 ZFAND2B TMEM255B RPP21 TCEAL7 MMRN2 GPRIN3 NRBF2 AK3 BCAP31 SLC3A2 RPLP2 METTL3 PLSCR3 DCHS1 KLF13 ZBTB4 MRPL50 MT-ND1 SNAPIN GMFB ALDH3A2 KLRG1 RPL29 RPL13 RPL37A MT-ND4 BEX4 POLR1H COX4I1 ZNF738 DBNL SLC6A16 C19orf47 VAMP5 PRDX3 DCUN1D3 RPL6 ZSCAN26 HNRNPLL AMDHD2 RAB5IF STAMBP MXD4 UBE2L3 NAP1L5 TERF2IP SERINC3 NSMCE3 HMGN1 POFUT4 RNPC3 CTSD TOMM20 MEST MIF LRFN3 PERP TCEAL3 FEM1B UBE2T FFAR2 BTG2 RRAGA ATF4 EEF2 CLGN COX7A2L HOMEZ FAM120AOS BEX2 TRMT112 APAF1 PHB2 GTF2H4 KRTCAP2 TMSB10 KLHL24 PRDX2 H3-3B ZBTB39 COX6B1 TMEM147 ZNF154 ISG20 SRP14 ENY2 NXPH1 EIF3D LPAR2 VPS35 PGS1 ADH5 SYT4 DNAJC14 RPS27 DHX40 SCO2 YPEL5 PSMB1 NDUFA11 USF2 UFM1 SNRPC MAPK8IP2 LFNG RPS2 CYCS CD74 MKNK2 VAMP2 ADGRG1 PRMT1 CTBP1 NDUFAF3 ASGR1 MOCS3 TLNRD1 AGPAT1 NDUFB5 CCDC107 RBX1 HACD2 ITGB1BP1 MT-CO2 NMT2 YIPF1 ZNF664 WNT4 ATP5MF METTL9 GUK1 RSRP1 PFDN5 CBX5 FAM171B TMEM33 CHPF2 CHCHD10 TZMP1 BEX1 WDR83OS TIMM17B ZNF629 SOCS5 PPP1CC SEMA4G MALSU1 SYT9 KLHDC9 MAP1LC3A CISD2 TCEAL2 PABPN1 BCKDK TACR1 TMEM126A UQCRC1 INA EIF3J TMSB15B PCBP4 PTOV1 LAMA1 VHL COQ5 ARC RER1 GNG10 NTS LRRTM3 COXFA4L3 RAB33A DNAJB11 KIF5A GABARAPL2 KCTD14 THEM6 MAFF MT-CO3 TOR1A MAP9 IDS SUMO2 PRPF4 NYNRIN GOLGA2 H2AC25 NCS1 CPNE9 TMEM132A SEPHS1 ZNF438 NAGK SELENOT TRIM56 C19orf53 SDHAF2 RNF113A WASF1 DDB1 RPLP0 EGLN3 SSTR2 RPS24 MAGED1 PURB CD63 NDST3 SEPTIN11 TFAP2A CHGB LY6E TCEAL9 B3GALT1 PPP1R35 PIH1D1 GTF2H3 RPL23 EFCAB7 RMP64 STX12 VASH1 CENPV ZNF205 ENDOG SNRPN CDV3 LAGE3 PSAP CMPK1 G0S2 POLR2K CKB KCNH2 TAX1BP3 ACTR1B SEZ6L2 RPS25 VEGFB NAT14 NDUFV2 RPS28 NDUFS5 B3GALT6 HNRNPUL1 POLR2L DNAJC10 AK2 TMEM201 AP3M2 COMMD5 COX7C GSTK1 ATP5MJ DNAJA2 PCSK1N ZNF580 DNAAF2 CCNI PGRMC1 CYB5R3 C17orf75 ROR1 CXXC5 SGIP1 HNRNPA0 TMEM167A COA5 MRPL42 MAP1LC3B KGD4 TUBA1A ALKBH7 PLAAT3 EEF1A1 ZNF74 NUCLEOLIN ANAPC16 ARHGAP1 TOB2 EPPK1 TMEM14C HSPA8 COPS8 DPYSL3 TOR1AIP2 DOCK10 GHITM GLYATL2 KIF3A FAM194C SARS1 REC8 POLR1D RAP1B C1GALT1 APC2 RPS23 TMF1 COX5B CLIC1 MLLT11 EGR4 CCDC28B CCNG2 ZNF660 MLF2 ZNHIT3 IDH2 DARS1 KRT10 METTL14 RBM8A C2orf69 RBM23 NHP2 RHPN1 DBP POLK SNRPF EIF4A1 PPDPF CHKB GTPBP6 GET3 DYRK1B EMC8 GPX4 INPP5F NOL3 MYL6B CCT2 BCL7C NUDT12 YWHAH EHBP1L1 PSMB6 HSD17B10 STAMBPL1 UBE2M ISYNA1 PPP2R5C UQCRQ ARL3 EIF5 ANAPC11 TTC5 SERAC1 AP2M1 TMEM160 USP1 SRSF3 EPS8L2 DPYSL5 TCN2 PHLDA1 KIAA0930 CBX1 UBE2Z TIA1 DRICH1 TIMM22 PDCD10 LHFPL4 PIGH TMEM98 ZNF281 ATP7A HOMER1 INPP5E RPS17 RPS3 CEBPG CCT3 MANF KDELR1 TBC1D24 TAMALIN PDZD11 LEO1 DLL3 MDH2 UCP2 ATG2A NSUN4 ZBTB48 PABPC4 GOLT1B AP4M1 SLC25A53 ST3GAL2 NDUFV3 RPS18 GAP43 UBB AGL RPS29 FAM8A1 HINT1 GTF3A IGF2 EIF4G2 MRPL27 ATP5PB SERF2 FBXO7 GLTP FAM241B CLDN4 BTBD17 DNAAF4 SFT2D2 LANCL1 BLOC1S2 DNAJC8 TPM3 RPL35A PHF10 ZBED8L DAD1 NCBP2 SMAP2 RPSA RPL18A PCBD1 FANCF AGPAT2 STAT1 ACTR6 STARD3NL RANBP1 POLI NR2F2 VMA21 SUMO1 NUDT11 MPST NDUFB7 PPIP5K2 ECI2 MORF4L2 ABHD13 PDCD6 NPTX2 SLC17A6 YIF1A MTCH2 NPR2 MON1B NDUFA13 WDR48 TPM4 TPT1 COX8A FOXO3B DCPH1 UBA5 FBXO32 FKBP3 SYN1 UBA1 SLC25A5 ZC3HC1 TMEM165 KLHL23 C6orf47 TOMM5 RPS7 ZFP30 TMEM101 GPX3 EID1 RNF40 C12orf57 STMP1 TRO ALAS1 PCBP1 TERF1 TMEM242 ZNF557 COA4 NDUFB11 RPS5 BOLA2 ZNF569 GOPC LPCAT1 HMGA1 CCNG1 RPN1 ZNF865 ZNF12 HCN3 IRF2BP2 SMIM10L2B UBE2L6 MMP15 ERAL1 SHMT2 ATAD1 PANK3 FOXJ1 UPF3A H1-4 RPS3A CASD1 PNPLA4 COX5A BTF3 ZNF449 ZBED11 DEMA1 KLHL25 TOR2A MRPL22 PRPF8 NHERF1 TRIM61 RPL7A NGRN GLYCTK TSPYL4 CLTB KMT5C TMEM25 CGREF1 PRRC1 PYURF C16orf54 TBCB NDUFB1 UBXN2A IPO13 ZNF772 ZNF322 GLO1 CCNL2 ATP5F1A RPL17 AKIRIN2 VIRMA DDX24 GNG3 TMEM190 GPC2 MFSD12 PSMD2 RPS20 GAPDH SNX9 RNF41 MGST3 RASSF5 STARD10 VCPKMT ARPC5 RPL11 NKAPD1 CD2BP2 OCIAD1 CD83 F10 QDPR ITM2C RPL26 TLCD3B FXYD6 BUD31 ELAVL4 MCAT CPSF7 RPL36 RPS19 LRP10 ATP6V0E2 CDC42SE2 PARK7 RPL12 UBE2J2 SPCS1 GLA CDC16 NDFIP1 BCL7B STMN4 RPLP1 MRPS5 GNA11 QPCT GMPR PLCXD2 PRMT5 HMGN3 TMEM223 CD59 PIN1 NDUFS7 ARL2BP FDPS PPP1R1C MTPN AEBP1 SH3GLB2 BORCS6 ADGRF3 SLC25A23 SNRPD3 TMBIM6 RPL36A PLEKHA2 BSCL2 COX11 KIF9 AKAP11 WFDC2 FKBP1A NUTF2 PLPPR3 MRPL44 ABAT CAPZA1 AKIRIN1 ATP5F1B LASP1 COX20 PTTG1IP EIF4A2 RNASEK HYLS1 CRISPLD2 SMARCB1 DLX5 RPS16 SPCS2 C11orf58 JUN POLR2C FTH1 PTGES3 RTN4 C22orf42 ZDHHC4 NCOA4 ARL6IP5 C9orf78 EPN1 CDC42EP4 RPL13A APMAP RTCB ZBTB14 PHF23 RPP25 CDK5R2 PGM2L1 LRRC47 PDIA4 EIF6 CWC15 CHCHD2 SLC25A24 CERK RPS4X STMN1 H2AZ2 PKIA C19orf12 PPP1R2 MACO1 ECH1 MRPS30 ZNF773 ALG5 PPP1R7 ST13 CPNE1 STK11 RPL19 TPGS1 ATP5MK SAAL1 NELFCD APOC3 SLU7 MRFAP1 ZNF76 CSNK2B BEX3 RPL39 PGAM1 DUSP5 MIMS2 TRAPPC3 MTA1 DRAP1 CLN8 AP5M1 CCBE1 ZKSCAN4 RPL7 CDC40 SMARCE1 SAR1B NDUFA12 CCND2 SEPTIN6 SCAND1 MRPL21 PTRH1 CALB2 SDE2 AASDH KCNH1 SCG3 SF3B5 UBL5 STAT3 PCTP TSLIG3A CDK5R1 TTL NOA1 FGF19 TTR NEIL2 BASP1 DRAM2 EEF1B2 VWA5A ZBTB38 RCOR2 ZNF713 TMEM50A STIM2 TAGLN2 CCT5 RTL8A RPL18 JUND ZNF518B CORO2B RAB34 POLR2B TP53I3 TRAM1L1 HMGB1 TMEM115 MARCKSL1 CDK2AP1 LRRC58 SKP1 SCN9A UPF3B PPP2R5B VCP MED28 PEBP1 NEDD8 POLR2J TCAF1 PSMB5 TIPRL SLC4A2 GTF2I ONECUT2 BSG CALM2 COX7B ATP5MG PA2G4 MRPS34 GBA2 TRAPPC2L FBXL3 MALL HOOK1 CYFIP1 TLE5 MRPL33 ARF5 CEP15 MSI2 TRIM8 DUSP3 PNMA2 ETFRF1 RPL15 TMED2 SCCPDH EDC3 AHCY NICOL1 CUTA BACC1 MAPT ZNF324 UBE2I NMNAT2 PLEKHO1 MED23 ATP6V1F AUP1 VTI1B ACADS STX6 NPC2 NTPCR RBM3 SRSF8 NEFL C4orf33 FBXW9 TPM2 ATP6V0C DHX57 ARHGDIA MRPL14 DCAF16 SMIM15 FHIP2A MRPL18 FKTN RND2 DPF2 TKT PSMA2 UNC119 ILF2 TMEM127 SLC41A2 EBF4 CD99 PAX6 B4GALNT4 AP2S1 HOPX ELAVL3 NAPB ATG4C MTA2 TOMM6 GSTP1 ELOVL4 GADD45G CLTA HSP90AB1 COPS3 SF3B2 ATRAID PSMB3 BBLN SCG5 EPHA4 NIFK METRN MECOM TXNL4A MORF4L1 CHD4 FOXA2 LAMTOR1 CRYZL1 TEP1 PGAP4 WARS1 MKRN1 COLEC10 ECSIT RBM19 ZSCAN1 NEFM MPPED2 MXRA7 ZNF549 KCNJ16 HSP90AA1 DDX5 FAM3C CNIH2 ATP5MC2 DNAJC12 RUVBL2 ZCRB1 SEPHS2 TMEM170A RFC4 H3-3A PFN1 SNX17 YWHAB ZCCHC10 TNFAIP1 MRPL46 CKAP4 TRMT61B THUMPD1 PSMD10 GLDN PPP1R14B ALDH9A1 MRFAP1L1 REXO1 SCP2 SRI ARPC1A DCTN3 CD81 MYL6 THAP11 TSNAX MED20 PIAS4 CNIH4 MRPL4 RNPEPL1 ABT1 DCTD CEMIP2 PHPT1 ACP2 SDHD MT-ATP6 MPP7 MFSD6 SEPTIN2 SPOCK2 LZTFL1 NECAB3 HNRNPK RPL27 ANKRD50 SNW1 KLHL26 WDR74 CLU ZC4H2 PMVK RTN2 CAPNS1 EIF4G1 PNRC1 RPS27L NR2F6 SLC17A8 RPL37 ARMCX6 DPEP1 RPL23A CYB561D2 FAAP20 ATMIN NTHL1 NDN NREP PPP1R1A EBF1 P4HTM SLC25A22 ALG2 UQCR10 RPS21 POLR3GL SLC39A1 CFC1 CXADR MPP2 MAPK8IP1 IRS2 UQCRB CIAO2B GCHFR JRKL APOC1 AMMECR1L CEBPA ILK UFC1 PHAX DLK1 MAP1B NQO2 EIF1B OS9 IER2 SSR4 PPCS NADK MAFG HINT2 SERPINB6 MRM2 RND3 CHMP4B RWDD1 DUSP1 DNAJB9 PCDHB16 COA3 NTNG2 PIGBOS1 MSC RPAIN ARFIP2 ARMCX3 SEMA3C ZNF639 EMC6 EEF1G SEC61G LY6H SERP2 PKM RTN4RL2 RELL2 CCDC127 KBTBD6 ARMCX2 USP30 IRF2BPL GNG5 CDC42EP2 LSM12 CD24 BOD1 INS PPIB REPIN1 NSFL1C
